Gene lists read by software from the paper's tables and supplementary files (Rummagene). Names were converted to human gene symbols, whatever the organism studied; row order is not kept.

Genes (9): TYK2 JAK2 HIF1A NFATC2 NFATC3 STAT1 NFATC1 MYC JAK1
Column: mmc1.docx-1-Gene_name

Genes (10): NFATC3 HIF1A JAK2 STAT1 MYC TYK2 IPO8 NFATC1 JAK1 NFATC2
Column: mmc1.docx-4-Gene_name

Paper: PMC11260598
